Paper: PMC8678114
Source: Rummagene, which extracts columns of genes from supplementary tables. Genes are given as human symbols even where the study used another organism, and not in the table's order.

Column: Table2.docx-0-Gene_markers
Caption: Click here for additional data file
Genes (16): CCR7, CD163, CD19, CD2, CD3D, CD3E, CD79A, CD8A, CD8B, HLA-DPA1, HLA-DPB1, HLA-DQB1, HLA-DRA, IRF5, MS4A4A, VSIG4

Column: Table1.docx-0-Correlated_Gene
Caption: Click here for additional data file
Genes (158): AK4, ALG3, ANGPTL4, APRT, ARPC1A, ATG101, ATP5MF, AURKAIP1, B3GNT4, BCKDK, BLOC1S4, BOLA2, BUD23, BUD31, CARHSP1, CCNB1, CD2BP2, CDC20, CDK5, CDT1, CHCHD2, COPS6, COX17, COX6A1, COX8A, CTU2, DAD1, DCTPP1, DDX41, DIABLO, DNAJA3, DTYMK, EBNA1BP2, EBP, ECE2, EFNA3, EGLN3, EIF4EBP1, EIF5A, ELOB, EMC8, EMC9, ENO1, ERO1A, F12, FADD, FAM162A, GADD45GIP1, GAPDH, GMPPA, GPI, H2AZ1, HILPDA, HMMR, HSD3B7, HSPB1, INO80E, KIF22, LCMT1, LDHA, MCRIP2, MDH2, METTL5, MIF, MIX23, MLST8, MRPL12, MRPL17, MRPL21, MRPL22, MRPL28, MRPL37, MRPL52, MRPL53, MRPS12, MRPS24, MRPS34, MRTO4, MSRB1, MTFP1, MTX1, NABP2, NDUFAB1, NDUFB10, NDUFB4, NDUFS8, NEIL3, NHP2, NME4, NOP16, NSMCE1, NSUN5, NUBP2, P4HA1, PA2G4, PAGR1, PAM16, PCGF1, PDZD11, PFKP, PGAM1, PGK1, PGP, PKM, PKMYT1, PLK1, PLOD2, PMM2, POLD2, POLR2H, POLR2J, POP7, PPIA, PPP1R14B, PPP1R3G, PPP4C, PRELID1, PSMA5, PSMB2, PSMB3, PSMB5, PSMD9, RAB5IF, RAD23A, RARS1, RFC2, RNASEH2A, RPL26L1, SEC61G, SFXN1, SLAMF9, SLC16A3, SLC25A39, SLC2A1, SLX9, SNRPA1, SPAG4, SPP1, SRPRB, SSBP1, TACO1, TBC1D10B, TFG, TIMM17B, TK1, TPI1, TRAP1, TUBA1B, TUBA1C, TUBA4A, TUFM, UBE2I, UBE2T, YIF1A, YWHAG, ZFPL1, ZNHIT1, ZP3
